Paper: PMC5414044
Source: Rummagene, which extracts columns of genes from supplementary tables. Genes are given as human symbols even where the study used another organism, and not in the table's order.

Column: ncomms14977-s6.xlsx-Supplementary_Data_5-Unnamed_3
Caption: Supplementary Data 5WCadjBMI association results for European meta-analyses. Significant SNPs for WCadjBMI across all approaches (1-SNPadjSMK, 2-SNPjoint, 3-SNPint, 4-SNPscreen) and strata (C=Combined Men and Women, W=Women-only, M=Men-only) for European-only analyses. Summary statistics are presented from stage1 plus stage 2 results
Genes (77): ACAN, ACTR1A, ADAMTS3, ADAMTS9, ADAMTSL3, ADGRG6, AGRP, ANAPC13, ARFGEF2, ATAD5, ATP13A2, BLTP3A, BMP2, CABLES1, CCDC92, COBLL1, COLGALT2, CPA1, DIS3L2, DNM3, DNMT3A, DOCK3, EDEM2, EFEMP1, FAR2, FER, FGFR4, FILIP1, FNDC3B, GSDMC, HACE1, HDLBP, HHIP, HLA-DRB1, HMGA1, HOXA13, HOXC6, ITGB8, ITPR2, JAZF1, KCTD19, LCORL, LEKR1, LOXL1, LRRC36, MAP3K1, MFAP2, MTMR11, MYO1F, NFE2L3, NPR3, P4HA2, PBRM1, PDLIM4, PHF20, PRKG2, PRNP, PSMB10, PTCH1, PTHLH, RAI14, RSPO3, SEMA3G, SENP6, SERPINH1, SFXN2, SPAG17, STC1, SUFU, SV2A, TBX15, TGFB2, TMEM38B, TRIP11, VEGFA, ZBTB38, ZC3H11B

Column: ncomms14977-s2.xlsx-Supplementary_Data_1-Unnamed_3
Caption: Supplementary Data 1BMI association results for all ancestries meta-analyses. Significant SNPs for BMI across all approaches (1-SNPadjSMK, 2-SNPjoint, 3-SNPint, 4-SNPscreen) and strata (C=Combined Men and Women, W=Women-only, M=Men-only) for combined ancestries meta-analyses. Summary statistics are presented from stage1 plus stage 2 results
Genes (65): ADAMTS7, ADCY3, ADCY9, AGBL4, ATP2A1, ATXN2L, BCDIN3D, BDNF, BLTP3A, CADM1, CADM2, CALCR, CCDC146, CCDC39, CELF1, CHRNB4, CRTC1, EPHA3, ERBB4, ETV5, FANCL, FBXO17, FHIT, FTO, GIPR, GNPDA2, GPR61, GPRC5B, GRP, HIRIP3, HNF4G, INPP4B, IRS1, LEMD2, LINGO2, LMOD1, MAP2K5, MMS22L, NAV1, NEGR1, NFAT5, NPC1, NRXN3, OLFM4, POC5, PPTC7, PRKN, PRSS8, PTBP2, RARB, RASA2, RBM6, RPTOR, SBK1, SEC16B, SH2B1, SLC39A8, SOX11, TCF7L2, TFAP2B, TLR4, TMEM18, TNNI3K, ZC3H4, ZZZ3

Column: ncomms14977-s8.xlsx-Supplementary_Data_7-Unnamed_3
Caption: Supplementary Data 7Lookup of known main effects SNPS. Lookups of previously identified main effects loci in the current combined ancestries meta-analyses results for BMI, WCadjBMI, and WHRadjBMI
Genes (189): ABCA1, ACAN, ADAMTS10, ADAMTS17, ADAMTS9, ADAMTSL3, ADAP2, ADCY3, ADGRG6, ADPGK, ANKRD55, ANKS1A, ARL15, ASB4, ATP2A1, BCL2, BDNF, BMP2, BTNL2, CABLES1, CADM2, CALCR, CALCRL, CBLN1, CCDC171, CCDC91, CCDC92, CCNJL, CEBPA, CIB4, CLIP1, CMIP, COBLL1, COL6A1, CPEB4, CREB1, DCST2, DIS3L2, DMXL2, DNAH10, DNMT3A, EFEMP1, EHBP1, ELAVL4, EPB41L4B, ERBB4, ETV5, EYA2, EZH2, FAIM2, FAM13A, FBXW11, FER, FGFR4, FHIT, FIGN, FILIP1, FNDC3B, FOXO3, FTO, FUBP1, GALNT10, GBE1, GDF5, GNA12, GNAT2, GNPDA2, GORAB, GPR139, GRID1, GRP, HHIP, HIP1, HLX, HMGA1, HMGA2, HNF4G, HOXA11, HOXC12, HOXC13, HOXC5, HSD17B12, IFNGR1, ILRUN, INO80E, IRS1, ITGB6, ITGB8, JAZF1, JUND, KAT8, KCNJ2, KCNK3, KCTD15, KCTD19, KLF13, LCORL, LEKR1, LIN28B, LINGO2, LOXL1, LRFN2, LRP1B, LTBP1, LY86, LYPLAL1, MAP2K5, MAP3K1, MC4R, MEIS1, MFAP2, MSC, MTCH2, MTIF3, NAV1, NEGR1, NFE2L3, NKX2-6, NLRC3, NMU, NOVA1, NPR3, NRXN3, NT5C2, NT5DC2, NXPE2, OLFM4, PAX2, PBRM1, PCSK5, PEMT, PEPD, PGPEP1, PLXND1, POC5, PPARG, PPP2R3A, PRKD1, PRKG2, PRKN, PTBP2, PTCH1, QPCTL, RABEP1, RALYL, RARB, RASA2, RBM26, RFX7, RIT2, RMC1, RSPO3, RYBP, SBK1, SCARB2, SEC16B, SF3B4, SFXN2, SLC22A4, SLC39A8, SMAD3, SMAD6, SMG6, SNX10, SPAG17, SRPK2, SUFU, TAL1, TBX15, TCF7L2, TFAP2B, TGFB2, TLR4, TMEM18, TNNI3K, TOMM40, TRIM66, TRIP11, TSEN15, USP37, VEGFA, ZBTB10, ZBTB38, ZBTB43, ZC3H4, ZFP64, ZNF423, ZNF664, ZNRF3

Column: ncomms14977-s7.xlsx-Supplementary_Data_6-Unnamed_3
Caption: Supplementary Data 6WHRadjBMI association results for European meta-analyses. Significant SNPs for WHRadjBMI across all approaches (1-SNPadjSMK, 2-SNPjoint, 3-SNPint, 4-SNPscreen) and strata (C=Combined Men and Women, W=Women-only, M=Men-only) for European-only analyses. Summary statistics are presented from stage1 plus stage 2 results
Genes (48): ABCA1, ADAMTS9, BTNL2, C1orf105, CALCRL, CCDC92, CMIP, COBLL1, CORO7, DNAH10, DNM3, EYA1, EYA2, EYA4, FAM13A, GORAB, GRB14, HLA-C, HLA-DQA2, HOXA11, HOXC10, HOXC13, ITPR2, JUND, KCNJ2, KLF13, LEKR1, LY86, LYPLAL1, MAP3K1, NFE2L3, NKX2-6, NOTCH4, PBRM1, PEPD, PLXND1, PPARG, RIPOR1, RSPO3, SFXN2, SMIM2, SNX10, SYN2, TBX15, TNFAIP8, VEGFA, WARS2, ZNRF3

Column: ncomms14977-s3.xlsx-Supplementary_Data_2-Unnamed_3
Caption: Supplementary Data 2WCadjBMI association results for all ancestries meta-analyses. Significant SNPs for WCadjBMI across all approaches (1-SNPadjSMK, 2-SNPjoint, 3-SNPint, 4-SNPscreen) and strata (C=Combined Men and Women, W=Women-only, M=Men-only) for combined ancestries meta-analyses. Summary statistics are presented from stage1 plus stage 2 results
Genes (81): ACAN, ADAMTS3, ADAMTS9, ADAMTSL3, ADGRG6, ANAPC13, ARFGEF2, ATAD5, ATP13A2, BLTP3A, BMP2, CABLES1, CCDC91, CCDC92, CDK6, COBLL1, COLGALT2, CPA1, DIS3L2, DNAH10, DNM3, DNMT3A, DOCK3, DPEP2, EDEM2, EFEMP1, FAR2, FER, FGFR4, FILIP1, FNDC3B, GNA12, GRIN2A, GSDMC, HACE1, HDLBP, HHIP, HLA-DRB1, HMGA1, HOXC5, HOXC6, ITGB8, ITIH1, ITPR2, JAZF1, JUND, KIF1B, LCORL, LEKR1, LOXL1, LRRC36, MAP3K1, MFAP2, MSC, MTMR11, MYO1F, NFE2L3, NKX2-6, NPR3, P4HA2, PBRM1, PDLIM4, PHF20, PRKG2, PSMB10, PTCH1, PTHLH, RSPO3, SENP6, SERPINH1, SF3B4, SPAG17, SUFU, TBX15, TGFB2, TMEM38B, TRIP11, TSEN15, VEGFA, ZBTB38, ZC3H11B

Column: ncomms14977-s4.xlsx-Supplementary_Data_3-Unnamed_3
Caption: Supplementary Data 3WHRadjBMI association results for all ancestries meta-analyses. Significant SNPs for WHRadjBMI across all approaches (1-SNPadjSMK, 2-SNPjoint, 3-SNPint, 4-SNPscreen) and strata (C=Combined Men and Women, W=Women-only, M=Men-only) for combined ancestries meta-analyses. Summary statistics are presented from stage1 plus stage 2 results
Genes (50): ABCA1, ADAMTS9, BBX, BMP2, BTNL2, C1orf105, CALCRL, CEBPA, CMIP, COBLL1, CORO7, DNAH10, DNM3, EYA1, EYA2, FAM13A, GORAB, HLA-C, HLA-DQA2, HOXA11, HOXC10, HOXC13, HOXC5, ITPR2, JUND, KCNJ2, KLF13, LEKR1, LY86, LYPLAL1, MAP3K1, NFE2L3, NKX2-6, NOTCH4, NPR3, PBRM1, PEPD, PLXND1, PPARG, RSPO3, SKIC2, SNX10, SSPN, SUFU, TBX15, TNFAIP8, TRIB1, VEGFA, WARS2, ZNRF3

Column: ncomms14977-s5.xlsx-Supplementary_Data_4-Unnamed_3
Caption: Supplementary Data 4BMI association results for European meta-analyses. Significant SNPs for BMI across all approaches (1-SNPadjSMK, 2-SNPjoint, 3-SNPint, 4-SNPscreen) and strata (C=Combined Men and Women, W=Women-only, M=Men-only) for European-only analyses. Summary statistics are presented from stage1 plus stage 2 results
Genes (60): ADAMTS7, ADCY3, ADCY9, AGBL4, ASB4, ATXN2L, BCDIN3D, BDNF, BLTP3A, CADM1, CADM2, CALCR, CCDC39, CHRNB4, CRTC1, DNAJB4, EPHA3, ERBB4, ETV5, FANCL, FGL2, FHIT, FPGT-TNNI3K, FTO, GIPR, GNPDA2, GPR61, GPRC5B, GRP, HNF4G, INO80E, KCTD15, LEMD2, LINGO2, MAP2K5, MC4R, MTCH2, NAV1, NEGR1, NFAT5, NPC1, NRXN3, OLFM4, PATJ, POC5, PRKN, RARB, RASA2, SBK1, SCARB2, SEC16B, SH2B1, SLC39A8, SOX11, TFAP2B, TLR4, TMEM18, TRIM66, ZC3H4, ZZZ3

Column: ncomms14977-s9.xlsx-Supplementary_Data_8-Unnamed_4
Caption: Supplementary Data 8Look up of novel loci from the current analyses in previous GWAS of BMI, WC, WCadjBMI, WHR, WHRadjBMI, height and three smoking behavior traits (Ever/Never smoker, Current/Not Current Smoker, and Smoking Qantity)
Genes (22): ADAMTS3, ARFGEF2, BBX, CCDC39, CDK6, CHRNB4, DOCK3, EHMT2, EPHA3, EYA4, GRIN2A, GSDMC, HDLBP, HLA-C, KIF1B, PATJ, PRNP, RAI14, SMIM2, SOX11, TMEM38B, TRIB1
